Paper: PMC10909759
Gene lists read by software from the paper's tables and supplementary files (Rummagene). Names were converted to human gene symbols, whatever the organism studied; row order is not kept.

Column: mmc1.pdf-0-real-time
Genes (15): CASP9 GSDMC HMGB1 CASP1 AIM2 GSDMD CASP4 PYCARD CYCS IL18 NLRP3 GZMB IRF1 GSDME IL1B

Column: mmc1.pdf-1-TP53
Genes (9): CASP3 BAK1 GSDMA SIRT1 IRF2 CHMP3 NLRC4 CHMP4B CHMP7
